Paper: PMC9881050
Gene lists read by software from the paper's tables and supplementary files (Rummagene). Names were converted to human gene symbols, whatever the organism studied; row order is not kept.

Column: mmc2.xlsx-Table_S2-Unnamed_2
Caption: Supplementary Table S2
Genes (53): ACE ACE2 AVPR1A AVPR1B AVPR2 BDKRB2 CALCR CAMLG CCKAR CCKBR CMA1 CTSK EPOR F2 GCGR GHRHR GLP1R GLP2R GNRHR GUCY2C IDE ITGA2B ITGB3 KLK1 LHCGR MC2R NPR1 NPR2 NPR3 OPRM1 OXTR PGR PNLIP PPIA PPP3R2 PSMB1 PSMB10 PSMB2 PSMB5 PSMB8 PSMB9 PTH1R PTMA RAMP1 RAMP2 RAMP3 SCTR SSTR1 SSTR2 SSTR3 SSTR5 VAMP1 VAMP2

Column: mmc1.xlsx-Table_S1-Unnamed_2
Caption: Supplementary Table S1
Genes (128): C1S C3 C4A C5 CCR4 CD19 CD2 CD247 CD274 CD33 CD38 CD3D CD3E CD3G CD4 CD52 CD6 CD80 CD86 CEACAM1 COL1A1 COL1A2 COL2A1 COL3A1 CSF2RA CSF2RB CSF3R CTLA4 EGFR ELANE EPOR ERBB2 F10 F11 F12 F2 F5 F7 F8 F9 FCER1A FCGR1A FCGR2A FCGR2B FCGR2C FCGR3A FCGR3B FGA FGFR1 FGFR2 FGFR3 FGFR4 FN1 FOLH1 FSHR GHR GLP1R HSPG2 IFNAR1 IFNAR2 IFNGR1 IFNGR2 IGF1R IL11RA IL12B IL12RB1 IL12RB2 IL17A IL17RA IL1B IL1R1 IL23A IL2RA IL2RB IL2RG IL3RA IL5 IL6 IL6R INSR ITGA2B ITGA4 ITGAL ITGAV ITGB1 ITGB3 ITGB7 KDR KLKB1 LHCGR M6PR MC2R MMP1 MMP8 MPL MR1 MS4A1 MS4A2 NRP1 PCSK9 PDCD1 PDGFRA PDGFRB PGF PLAT PLAU PLAUR PLG PLIN3 PRLR PTH1R PTH2R SERPINB2 SERPINE1 SLAMF7 SNAP25 TLR2 TNF TNFRSF8 TNFSF11 TNFSF13B TPSAB1 TSHR VAMP1 VAMP2 VEGFA VEGFB VWF

Column: mmc3.xlsx-Table_S3-Unnamed_2
Caption: Supplementary Table S3
Genes (625): ABAT ABCA1 ABCB11 ABCC1 ABCC2 ABCC8 ABCC9 ABL1 ABL2 ACADSB ACAT1 ACE ACE2 ACHE ADA ADCY1 ADH1A ADH1B ADH1C ADK ADORA1 ADORA2A ADORA2B ADORA3 ADRA1A ADRA1B ADRA1D ADRA2A ADRA2B ADRA2C ADRB1 ADRB2 ADRB3 AGTR1 AGTR2 AKR1B1 AKR1C2 AKR1D1 ALAD ALB ALDH2 ALDH5A1 ALK ALOX5 ALPG AMY2A ANO1 ANXA1 AOC3 APEX1 APP AR ASIC1 ATIC ATP1A1 ATP2C1 ATP4A ATP5F1D ATP6V1B2 AVPR1A AVPR1B AVPR2 BCHE BCL2 BCR BDKRB2 BGLAP BLVRB BRAF BTK C1R CA1 CA12 CA14 CA2 CA3 CA4 CA7 CACNA1A CACNA1B CACNA1C CACNA1D CACNA1F CACNA1G CACNA1H CACNA1I CACNA1S CACNA2D1 CACNA2D2 CACNB1 CACNB2 CACNB3 CACNB4 CACNG1 CALCR CALY CAMLG CARTPT CASR CAT CCKAR CCKBR CCL2 CCND1 CCR4 CCR5 CD44 CDK4 CDK6 CELA1 CES1 CFTR CHD1 CHRM1 CHRM2 CHRM3 CHRM4 CHRM5 CHRNA1 CHRNA10 CHRNA2 CHRNA3 CHRNA4 CHRNA7 CHRNA9 CHRNB2 CHRNB4 CHUK CKB CKM CKMT2 CLCN2 CNR1 CNR2 COMT CPS1 CPT1A CPT2 CRBN CSF1 CSF1R CXCR4 CYP11A1 CYP11B1 CYP17A1 CYP19A1 CYP51A1 CYSLTR1 CYSLTR2 DBH DCK DDC DDR1 DDR2 DHFR DHODH DNMT1 DPEP1 DPP4 DPYSL2 DRD1 DRD2 DRD3 DRD4 DRD5 EDNRA EDNRB EGF EGFR ELANE EPHA2 ERBB2 ERBB4 ESR1 ESR2 ESRRG F10 F2 F2R FAAH FADS1 FADS2 FASN FCER1A FCER1G FDPS FFAR1 FGF1 FGF2 FGF4 FGFR1 FGFR2 FGFR3 FHIT FKBP1A FLT1 FLT3 FLT4 FOLH1 FRK FSHR FXYD2 FYN GAA GABBR1 GABBR2 GABRA1 GABRA2 GABRA3 GABRA4 GABRA5 GABRA6 GABRB1 GABRB2 GABRB3 GABRD GABRE GABRG1 GABRG2 GABRG3 GABRP GABRQ GABRR1 GABRR2 GABRR3 GAMT GANAB GANC GART GGCX GGPS1 GHR GLRA1 GLRA2 GLRA3 GLRB GNRHR GRIA1 GRIA2 GRIK1 GRIK2 GRIN1 GRIN2A GRIN2B GRIN2C GRIN2D GRIN3A GRIN3B GRM5 GSR GSS GUCY1A2 HCAR2 HCAR3 HCRTR1 HCRTR2 HDAC1 HDAC10 HDAC11 HDAC2 HDAC3 HDAC4 HDAC5 HDAC6 HDAC7 HDAC8 HDAC9 HMGCR HMMR HPD HPGDS HPN HPRT1 HPSE HRH1 HRH2 HRH3 HRH4 HSD3B1 HSD3B2 HTR1A HTR1B HTR1D HTR1E HTR1F HTR2A HTR2B HTR2C HTR3A HTR3B HTR3C HTR3D HTR3E HTR4 HTR5A HTR6 HTR7 ICAM1 IDO1 IFNG IKBKB IL1B IMPA1 IMPDH1 IMPDH2 INSR ITGA2B ITGAL ITGB3 JAK1 JAK2 JAK3 JUN KCNA1 KCNA10 KCNA2 KCNA3 KCNA4 KCNA5 KCNA6 KCNA7 KCNB1 KCNC1 KCNC2 KCNC3 KCND1 KCND2 KCND3 KCNE1 KCNH2 KCNJ1 KCNJ10 KCNJ11 KCNJ12 KCNJ5 KCNJ8 KCNK10 KCNK2 KCNK3 KCNK9 KCNMA1 KCNN4 KCNQ1 KCNQ2 KCNQ3 KCNQ4 KCNQ5 KDR KEAP1 KIT LCK LIG1 LIPF LPL MAOA MAOB MAP1A MAP2 MAP2K1 MAP2K2 MAP4 MAPK1 MAPK11 MAPK3 MAPT MET MGAM MME MMP1 MMP10 MMP11 MMP12 MMP13 MMP14 MMP15 MMP16 MMP17 MMP19 MMP2 MMP20 MMP21 MMP24 MMP25 MMP26 MMP27 MMP28 MMP3 MMP7 MMP8 MMP9 MMUT MPL MT-ND1 MTNR1A MTNR1B MTOR MTR MTTP NAGLU NFKB1 NFKB2 NNMT NOS2 NOS3 NOXO1 NPC1L1 NPR1 NPR2 NR1H4 NR1I2 NR3C1 NR3C2 NTRK1 NTSR2 ODC1 OPRD1 OPRK1 OPRM1 P2RY12 P2RY2 PAH PARP1 PARP2 PARP3 PDE10A PDE3A PDE3B PDE4A PDE4B PDE4C PDE4D PDE5A PDE7A PDE7B PDE8A PDE8B PDGFRA PDGFRB PDXK PGR PIK3CD PKN1 PKN2 PLA2G1B PLA2G2A PLA2G4A PLA2G6 PLAT PLCL1 PLG PNLIP PNP POLA1 POLA2 POLB POLE POLE2 POLE3 POLE4 PPARA PPARD PPARG PPIB PPP3R2 PRDX5 PRKAA1 PRKAB1 PRKCA PRKCB PRKCD PRKCE PRKCG PRKCH PRKCI PRKCQ PRKCZ PRLR PROC PROS1 PRSS1 PSMB1 PSMB2 PSMB5 PSMD1 PSMD2 PTGER1 PTGER2 PTGER3 PTGER4 PTGFR PTGIR PTGIS PTGS1 PTGS2 PTPN1 PTPRS QPRT RAB9A RAF1 RARA RARB RARG REN RET RFK ROCK1 ROCK2 ROS1 RPL3 RRM1 RRM2 RRM2B RXRA RXRB RXRG RYR1 S1PR1 S1PR5 SCN10A SCN11A SCN1A SCN1B SCN2A SCN2B SCN3A SCN3B SCN4A SCN4B SCN5A SCNN1A SCNN1B SCNN1D SCNN1G SDHD SERPINA6 SERPINC1 SERPIND1 SHMT1 SI SIGMAR1 SLC12A1 SLC12A2 SLC12A3 SLC12A4 SLC12A5 SLC18A1 SLC18A2 SLC22A11 SLC22A6 SLC22A8 SLC23A2 SLC25A4 SLC25A5 SLC25A6 SLC29A1 SLC52A2 SLC5A2 SLC6A1 SLC6A2 SLC6A3 SLC6A4 SLC6A8 SLC7A11 SLC8A1 SLCO2B1 SMO SMOX SMS SOAT1 SQLE SRC SRD5A1 SRD5A2 SST SSTR1 SSTR2 SSTR5 STAT5B SV2A TAAR1 TACR1 TBXA2R TBXAS1 TEK TH THRA THRB TLR7 TLR9 TNF TNFSF11 TNNC1 TOP1 TOP1MT TOP2A TOP2B TPH1 TPK1 TPMT TPO TPSAB1 TRPA1 TRPM8 TRPV1 TRPV3 TSPO TUBA1A TUBA4A TUBB TUBB1 TUBB3 TUBB4B TUBD1 TUBE1 TUBG1 TXNRD1 TYMS TYR UGCG VDR VEGFA VKORC1 VKORC1L1 XDH YES1
